Paper: PMC13515321
Source: Rummagene, which extracts columns of genes from supplementary tables. Genes are given as human symbols even where the study used another organism, and not in the table's order.

Column: v1.xml-Table_1-Species
Genes (6): GAPDH, TLR7, IL6, RIGI, IL2, IFIH1
